Paper: PMC9213477 (part 2 of 2)
Gene lists read by software from the paper's tables and supplementary files (Rummagene). Names were converted to human gene symbols, whatever the organism studied; row order is not kept.

Column: 41598_2022_14675_MOESM10_ESM.xls-STAD_tDMRs-Unnamed_14
Caption: allowing researchers to prioritize mutations and DMRs based on representation in cfDNA (Supplementary Data **5**)  Supplementary Information 10
Genes (104): APC KCNC4 ELOVL2 GDPD3 PRKD3 VWC2 ZNF385A NT5DC3 GPR84 NR1H2 PRKCB PCDHA10 NMNAT3 ZCCHC24 IQSEC1 PYY SHC4 SIPA1L3 HOXD8 RASGEF1B HSP90B1 SNX30 LRRN2 VRK3 FOXQ1 GYS2 PCDHGC5 FOXC1 ZNF420 CMTM3 PREP EPB41L3 LZTS2 NDUFB4 ALKAL1 IKZF1 TEX15 SLC38A6 GOSR2 HOXA4 ETV5 DGUOK RHD OLIG1 ZNF430 NYNRIN RGS20 SLN RGS1 LDLRAD2 IRF4 GRB2 PICK1 MPZL2 ZNF626 H4C6 FMN1 CREB3L1 ZNF57 KLK2 GLDC TTC9 PDE1A SOX2 MDFI HOXD1 TEX261 CA2 ATP6V0D2 WNK2 DDI1 TBX3 SETD6 KRT222 DNM2 NEIL2 CCDC38 ELMO1 NANOS1 ISM1 TLR10 SIM2 NSUN7 DENND2D C8orf48 NRN1 RNLS ANAPC13 GOLGA6L7 DMRT1 ZNF492 G6PC1 PROB1 GHR PLA2G6 PAX5 ADD2 FAIM2 ETS1 FKBP8 NSD3 ZNF486 VGLL4 SFMBT2

Column: 41598_2022_14675_MOESM10_ESM.xls-BRCA_mutations-Unnamed_7; 41598_2022_14675_MOESM10_ESM.xls-KIDNEY_mutations-Unnamed_7; 41598_2022_14675_MOESM10_ESM.xls-LIHC_mutations-Unnamed_7; 41598_2022_14675_MOESM10_ESM.xls-STAD_mutations-Unnamed_7
Caption: allowing researchers to prioritize mutations and DMRs based on representation in cfDNA (Supplementary Data **5**)  Supplementary Information 10
Genes (43): NOG POLR3H SPC24 FGFR3 SLC9A1 ABHD15 STK11 NRARP ACAT1 MAP2K4 ANKRD55 PARD3B MKRN1 SLC44A2 CBARP CD68 MIP RNF121 CTNNB1 RHOA IRAK2 TNS4 PDCL2 ANKRD61 CSDC2 SYT11 H3C2 IRF4 TANGO6 EIF4E1B CORO6 PLPP5 CEACAM6 H1-2 ICAM5 KDELR2 TCTA ANGPTL7 CAV2 CLIP4 CDADC1 IQCN OAS3

Column: 41598_2022_14675_MOESM10_ESM.xls-COAD_mutations-Unnamed_7
Caption: allowing researchers to prioritize mutations and DMRs based on representation in cfDNA (Supplementary Data **5**)  Supplementary Information 10
Genes (44): ICAM5 TNS4 SLC9A1 IQCN CSDC2 CD68 CBARP NRARP ABHD15 SYT11 CDADC1 NOG ACAT1 MAP2K4 ANKRD55 H1-2 PLPP5 CEACAM6 MIP PARD3B SPC24 H3C2 CORO6 FGFR3 ANGPTL7 OAS3 RHOA RNF121 STK11 CTNNB1 PDCL2 TCTA IRF4 ANKRD61 TANGO6 POLR3H MKRN1 IRAK2 SLC44A2 EIF4E1B KDELR2 CLIP4 CAV2 SNRPA

Column: 41598_2022_14675_MOESM10_ESM.xls-LUNG_mutations-Unnamed_7
Caption: allowing researchers to prioritize mutations and DMRs based on representation in cfDNA (Supplementary Data **5**)  Supplementary Information 10
Genes (44): H3C2 POLR3H TCTA OAS3 MAP2K4 EIF4E1B IRF4 RHOA IQCN H1-2 MKRN1 PDCL2 FGFR3 ACAT1 SLC9A1 NOG ANGPTL7 IRAK2 RNF121 ABHD15 ICAM5 KDELR2 CSDC2 SLC44A2 TNS4 TANGO6 MIP SYT11 CEACAM6 CLIP4 CDADC1 CORO6 CAV2 HSD17B7 NRARP CBARP CTNNB1 PLPP5 ANKRD55 ANKRD61 PARD3B SPC24 CD68 STK11

Column: 41598_2022_14675_MOESM10_ESM.xls-PRAD_mutations-Unnamed_7
Caption: allowing researchers to prioritize mutations and DMRs based on representation in cfDNA (Supplementary Data **5**)  Supplementary Information 10
Genes (44): POLR3H PLPP5 CEACAM6 ANKRD61 CTNNB1 OAS3 CDADC1 MIP RNF121 TANGO6 NOG SPEG H3C2 EIF4E1B SLC9A1 IRF4 PDCL2 SLC44A2 ABHD15 IRAK2 CD68 SYT11 CAV2 CORO6 RHOA TCTA CBARP CSDC2 IQCN MAP2K4 MKRN1 CLIP4 ANGPTL7 SPC24 FGFR3 KDELR2 ICAM5 TNS4 STK11 ACAT1 H1-2 NRARP PARD3B ANKRD55

Column: 41598_2022_14675_MOESM8_ESM.xls-BRCA-Unnamed_6
Caption: that are open in blood cells but closed in each cancer type separately (Fig. **3**)  Supplementary Information 8
Genes (95): ETS1 CLDN10 ALG10 SLC35B4 ANTXR2 BIRC3 HYCC1 IFFO1 ANXA2R DCTD PLCXD2 ARHGEF35 RABEP2 C7orf57 RNF145 ALKBH8 FABP2 ACVR2A HPGD MRPL44 UBE2E3 DPP4 POLR1F UMPS NDUFAF4 LMTK2 INPP5A MED29 LYZ ZDHHC14 RADX MTMR6 BANK1 MTAP KBTBD8 GYS2 PPCDC ANKAR PCSK5 PRSS35 AKR1B1 HIVEP1 BMP10 DHRS3 EMILIN1 TM2D3 RASGEF1B TMEM232 CDA CLIP4 PARP8 ETNK1 TBX2 ZDHHC2 TSPAN2 PRDM1 ZCCHC4 CWF19L2 SDHAF3 SLC7A11 ZC4H2 FNIP2 CAPZA2 PDE3B TPK1 CPNE8 CPED1 SUCNR1 CAMK2D CRYBG3 GNAQ INPP1 GRAMD2B PLEKHM3 RAB3C ACSL4 DGKG WDFY4 FDX1 GSR ST3GAL2 TMEM207 STARD4 GNAT2 SLC35F2 PLEKHA2 PKIA TRIM68 NDUFB6 ABTB2 SLAIN1 SESN3 CNPY1 UTRN IPMK

Column: 41598_2022_14675_MOESM8_ESM.xls-COAD-Unnamed_6
Caption: that are open in blood cells but closed in each cancer type separately (Fig. **3**)  Supplementary Information 8
Genes (85): TASOR TACC1 ZNF430 AFF3 ZNF726 LOXL1 BPI ST3GAL1 RCN3 CBLB TYW3 QKI TEX14 MTERF1 RIPK2 XG OGFRL1 LRGUK FIGLA BYSL RNLS ZNF331 ACSL1 OXER1 SLC36A4 PRKACB RIBC2 SRGAP2C PCDH9 KDM4B MED12L TTC14 NR3C1 STOM SLAIN1 MAGEE1 AKR1B1 ABCA1 MAP9 RDX IFI44L SYNE1 MAN1A1 MBP TRIB1 SMIM10L2B CD74 NBN DNAAF9 KRAS ZBTB16 OXCT1 DOCK4 NMD3 DUSP22 ELOVL5 CPQ NPC1 ARID5B MLH1 MBD4 EVL BACH2 PDGFC DYNC2H1 TRPS1 CENPU KPNA5 TSPYL5 HYCC1 CDC50B PRKAR2B ZNF829 CEBPD MR1 ZNF626 CNTRL KMO KCNQ5 WDR17 GGA2 GNB2 ADO SLC16A7 PLCB1

Column: 41598_2022_14675_MOESM8_ESM.xls-KIDNEY-Unnamed_6
Caption: that are open in blood cells but closed in each cancer type separately (Fig. **3**)  Supplementary Information 8
Genes (78): TRPS1 RGMA NFATC3 IDE IRF1 WDR74 UTP25 VPS9D1 ARG1 DSTN GNG4 LYPD6B SIDT1 TSPAN5 ARMCX2 METTL13 TTC39C KDM4B SH3PXD2A IL20RA HPD RLIM TRANK1 CDC50B STARD13 EMB CACNA1I RABGAP1L GLRX5 PIM2 AHI1 CD82 ELMO1 KLHL8 RANBP3 TM9SF2 CNKSR2 FTSJ1 NAMPT CYRIA AFMID TCP11L2 SULT1B1 NEDD9 TAX1BP1 NIM1K PLD3 TMEM39A ZNF688 FAM169A MX2 ACP3 PLXNC1 CD55 MAP4K3 EPRS1 CHST7 RXRG PACS1 CFAP276 ALPP ADORA2B MLLT11 CNTRL S100P CCDC93 GRAP SUV39H1 ERV3-1-ZNF117 TMEM45B RASSF5 PBXIP1 MGST2 MYB ARMH4 ABRA WDR26 DOCK9

Column: 41598_2022_14675_MOESM8_ESM.xls-LIHC-Unnamed_6
Caption: that are open in blood cells but closed in each cancer type separately (Fig. **3**)  Supplementary Information 8
Genes (38): RNF146 TLE5 SLC35F2 VGLL4 IGSF9B PAK1 TAF4B PKM EPHA4 ZNF430 MTHFD2 SLC7A1 MTCL3 PRKAR2B TUBA1A KCNH8 AMIGO3 IGF1R TMC1 GSTO2 ENDOD1 CLCN3 CCSER1 ODF2L FBXO41 NEGR1 TMEM243 PDAP1 ZNF783 BZW2 DNAH7 FAM110A STK39 S100A6 SLC2A9 MFSD6 NXPE3 GSG1

Column: 41598_2022_14675_MOESM8_ESM.xls-LUNG-Unnamed_6
Caption: that are open in blood cells but closed in each cancer type separately (Fig. **3**)  Supplementary Information 8
Genes (14): NR2C2 CHD1 IFNA14 CAAP1 IFI44L ZGRF1 STT3B SGO1 AK5 RFX3 TTC8 PRMT6 TLR4 TRIM33

Column: 41598_2022_14675_MOESM8_ESM.xls-PRAD-Unnamed_6
Caption: that are open in blood cells but closed in each cancer type separately (Fig. **3**)  Supplementary Information 8
Genes (57): ZDHHC20 PPCDC RAB12 GAP43 TMEM127 KMO ESYT2 SNX9 SPIN2B CIP2A C11orf91 CD55 COTL1 CNOT4 ABCG1 CEP135 FBXO30 TANK SERPINB1 UPP1 PHLDA1 RINT1 GALNT2 QSOX1 TNS3 DECR1 CCNE1 SLC46A3 TBX6 PABIR2 PBXIP1 MKI67 DHFR PANK1 RPS4X GGH THEM4 GIPC2 GAB2 CXXC1 C7orf57 ST6GALNAC3 DOCK11 C5AR2 NEIL3 SRGAP1 NME7 GGA2 ZRSR2 FRY NCOA4 ATP2B4 ZHX2 SLC25A47 PLSCR1 LMNB1 QSER1

Column: 41598_2022_14675_MOESM8_ESM.xls-STAD-Unnamed_6
Caption: that are open in blood cells but closed in each cancer type separately (Fig. **3**)  Supplementary Information 8
Genes (24): ZNF829 ADAM22 MYO1F RIN3 XG OGFRL1 HS3ST3B1 SMARCA2 KDM4B ARL13B DUSP5 OXR1 ELOVL5 PAIP2B DCBLD2 RNLS FAH GUCY1B1 SLC39A8 CPNE8 TRPC1 CHD1 MDFIC ZMAT1

Column: 41598_2022_14675_MOESM7_ESM.xls-BRCA-Unnamed_6
Caption: specificity and sensitivity, confirming the high level of tissue-specificity in accessibility profiles (Supplementary Data **2**)  Supplementary Information 7
Genes (166): GPR26 SRD5A2 RHOF SAMD14 TRIO ALDOA TNRC18 GOLPH3 ADISSP DPY19L1 SEMA4C CCDC106 RHO HSH2D SLC16A6 TPM4 SLC2A13 ANKLE2 MSX2 CHCHD5 MSANTD1 IKBKE MTCL2 LRRC3C EIF3H FAM234B MS4A14 CHAD EVL MCL1 TLN2 DCAF4L2 SNRPB LIPE SLC1A2 HDAC8 INTS9 CASQ2 NTRK2 CYP2A7 NSMCE2 NUCB2 LRRCC1 USP10 CAPN12 IFNAR1 MAZ SCYL3 KIAA0040 SLC13A2 ATP6V1D IKBKB PRICKLE2 NYNRIN ITPR2 PLIN4 NUFIP2 TFF3 LMX1B CCDC152 SNX29 BRMS1L RNF212B MTMR12 INPP4B CEBPE COX4I2 DCAF10 MGP FRMD6 PRDM4 GINS2 SEMA3F MAP3K20 CAMSAP2 TEX2 RTKN N4BP3 FAM47A PEG3 SYT14 DNAAF11 NQO2 STK24 PNMA1 FBXO32 MAP4K1 PXN CABYR SLC7A8 DUSP5 ENPP1 CPA6 PALMD CRABP2 TP53INP2 PGS1 IHO1 EPPK1 CDADC1 MCRIP1 EVA1B KCTD10 FGFR3 IQCJ PIP UPK2 RGS1 VDAC1 IRX2 BCL2 CSMD3 CFAP54 ACTR2 JDP2 SLC28A3 HRC AR ST3GAL1 PHF12 CHST3 SNRPA SIDT1 ZNF91 KIF16B PRLR ADAMTS4 SCGB1A1 EMC3 HEG1 TTC6 KLF10 NUPR1 SCAMP1 PLEKHB2 CIB3 ADORA1 TRPS1 ZNF587B ANKRD30A SDR42E2 AGPAT3 GPR161 FURIN NEK10 CCDC9 S100G PSME4 PEX10 NPSR1 STK11 NOVA1 CYB561 ANKS1B STK3 POC1B-GALNT4 LRRC14B CYP2A6 AMFR STMND1 CHRM1 PREP CACNG1 RASA2 CAPN9 STRADA

Column: 41598_2022_14675_MOESM7_ESM.xls-COAD-Unnamed_6
Caption: specificity and sensitivity, confirming the high level of tissue-specificity in accessibility profiles (Supplementary Data **2**)  Supplementary Information 7
Genes (40): IL9 LAMB3 FAM133B VIL1 AXIN1 LAMTOR3 PLCB4 SPRY1 FOXO3 EFNA1 LCN2 CCDC192 CLDN4 KRT18 CDC37 PHOSPHO2-KLHL23 MEP1B SPAAR COL28A1 ENGASE CGN MYO7B PRELID2 NR1D1 MUC5B STAMBPL1 MNX1 RNF43 TNS3 FANK1 GLDC SOX30 TRIM2 SPMIP2 TNRC18 CLTB MUC13 FZD10 AIFM3 SEMA3A

Column: 41598_2022_14675_MOESM7_ESM.xls-KIDNEY-Unnamed_6
Caption: specificity and sensitivity, confirming the high level of tissue-specificity in accessibility profiles (Supplementary Data **2**)  Supplementary Information 7
Genes (210): NR2F2 HHIP SALL1 SYTL2 WWC3 CCDC40 SLC6A12 DMRTA1 ALDH1A2 RYR3 SLC9A3 WSCD1 STARD3NL SFXN5 LMO1 TRPA1 NT5DC3 HSPB8 GHSR MCF2L SCIN SSR3 PAQR9 GLS SIPA1L3 EMX2 GPX3 METTL2B HOXD4 PDLIM4 PRELID2 FOXC1 RASGRP1 RBCK1 DMTN COL4A2 DNAH6 IST1 TMEM200A SEC14L6 FOXP2 SPINK13 KRABD3 RETREG1 SEMA4D SIRPA ENO4 GNG11 TSPAN12 CLEC16A COL1A2 GALNT14 STK32B TFCP2L1 RIPOR3 LRRFIP1 PDE1A GGT7 HK2 TNS3 FZD4 FASTKD3 MSX1 LRGUK ERCC5 IL9 RHEB LPIN1 MOB2 PLEKHA2 C9 ERC2 IQUB TIPE3 TMCO4 GARIN6 EVC OR6Q1 MRAS CLDN10 CRISPLD2 CFAP90 CHST9 LGALS9 FGD4 PRICKLE2 PARD3B PAX8 FAT1 NR1H4 CNDP2 CPEB2 COL23A1 SPNS2 CTTNBP2 ASS1 DPEP1 ENPEP CFAP298 TADA2B FXYD2 SLC6A13 TMEM140 DGKD LEPROTL1 CRYL1 PXDN PKD2 PXN CDH16 PDGFC TBXAS1 SLIT2 LFNG RASGEF1B DPY19L2 NRP2 SH3RF1 ZNF622 NR2E3 GPR27 CST3 TMEM252 PPARGC1A TDRP ARHGEF28 AP5Z1 GJD4 TRIM8 ZMIZ1 CAVIN3 STRA8 PRCC ZNF628 SMTNL2 ZNF83 ART5 HMOX1 TMEM37 NUAK2 ARHGAP6 TGFA RASSF2 HSPB2 BET1 JADE1 PELO SYNPO HPCAL1 AEBP1 ADGRL4 PLEKHG4 SMIM18 SHISA2 KCP CNOT8 TRIL ADM CXCL14 ERCC4 CD300A TTYH3 ADCY5 CAPN15 PRKAR1B CAPN13 LRRTM2 EPS8 TNFRSF10B TSN KIF2B PAX2 FIGNL2 CYS1 AGPAT4 DSCAML1 AOC1 VPS35L P3H2 TRABD2B CALCRL ZC3HC1 ZBTB18 TMTC2 ZBTB38 SIM1 AAK1 BCS1L SLC5A10 TRIB1 OPCML SNX10 COMMD1 MKRN1 NSMCE1 CUX1 SUFU CSF1 PTPRF LZTS2 ENPP3 DRAM1 CDK18 SNX29 CFAP20DC SYCE1L UBALD1 MFNG LAMB1 BCAR1

Column: 41598_2022_14675_MOESM7_ESM.xls-LIHC-Unnamed_6
Caption: specificity and sensitivity, confirming the high level of tissue-specificity in accessibility profiles (Supplementary Data **2**)  Supplementary Information 7
Genes (202): SERPINC1 APOA2 GPR88 GLT1D1 GFRA1 SLC38A3 SERPING1 TOPBP1 AMACR JAKMIP2 GFOD2 SLC2A2 HAS2 SH3BP4 FAM169A C8B VAV2 SLC13A5 RGS3 CRP MTSS1 UGT1A4 CYP4F3 CABIN1 CABYR SLC29A1 NCOA4 CFAP161 MAP3K20 SLC22A25 ITIH4 CXCL2 AKR1C4 KLF15 CCDC71L TIPE1 FER1L5 PAX8 FANCE RB1CC1 TRIB1 SERPINA11 GZMB ERRFI1 KHDRBS3 SMIM14 KDF1 APOL6 KNG1 SERTAD2 TIMM13 MAT1A OXNAD1 PLG C8A CDO1 IQSEC1 PYY LMOD3 EPHX1 PLXNB1 HDC TOR3A CNKSR3 IL1R1 KCNC1 LTBP1 SRSF7 RNASE8 RASA2 FOXN2 FUT3 NTHL1 APOA1 RPL22L1 CD163 PID1 BORCS7 APOL1 FMO3 GCKR SLC17A2 SPATA46 BCL2L11 MAPRE2 SLC6A12 NR5A2 FYB2 APOA4 DLAT PLEKHM3 SLC66A2 CPT1A FUBP3 RBP4 TNFRSF1B NOS1 TSPAN9 EVI5 ACOT12 GRAMD4 SLC4A1 HJV KCNJ8 SEBOX MTG2 FBXO40 MYO15A PTH2R TLCD4-RWDD3 APOC3 SLC25A42 APOC2 ATF5 PODXL CAPN9 MLIP KDM2B CNTN2 AOX1 SOX9 FABP1 CADM1 MASP2 APOC1 CFHR4 INHBC FGA APOA5 SEC14L2 FSD1L APOB LEPR ONECUT2 TAFA1 SDC1 LIMD1 IGFBP1 MYL12A LTAP1 SLC6A1 SERPIND1 SOX6 HPR FAM50B F13B PCSK6 TRPM4 RAB4A FGGY G6PC1 ITIH1 SLC30A10 HACD2 PRIM1 SRPRB ADAM19 PAQR9 TRMT10A PROX1 LBP ABCA1 JUN E2F5 FETUB TRPM3 ARHGAP35 MBL2 F2 FST NUAK1 GGCX HPX ABHD2 CYP2E1 ERGIC1 SSR1 CRCP SMAD4 F5 IL1B SLC10A1 PRG4 SRA1 CENPW MRPL50 PDGFRB COBLL1 APOC4 SMOC1 CPS1 BCL2L10 ABCG5 DAB1 PLXNA2 OTOS TMEM212 LPIN1 PCSK1 CHIT1 INHBE SORL1

Column: 41598_2022_14675_MOESM7_ESM.xls-LUNG-Unnamed_6
Caption: specificity and sensitivity, confirming the high level of tissue-specificity in accessibility profiles (Supplementary Data **2**)  Supplementary Information 7
Genes (107): ARMC9 LRRC8B SFTPB F7 SOWAHB ATP6V0A1 RFC4 SLC4A5 SREBF1 CELF2 CYP2A6 EXOC6B WDR49 YAP1 FTL SPOPL CRADD MCCC1 ASPSCR1 TSPAN11 PRKCI OR10J4 STK17A SMIM19 ABCA1 THPO FER1L5 PPRC1 B3GNT5 MARK1 DNAJC27 RIMBP3B WNT7A AHNAK2 TM4SF1 PAPOLG TEF OTOL1 LMO3 GNPAT EIF4G1 TDRD10 IL1RN SOX2 GPRC5A DNAH11 GOLGA7B KDELR2 XRCC6 C7orf33 PARD3 SLC34A2 BCL11A PGBD4 NOS3 KCNS3 ACOXL LRATD1 TMEM131L RLBP1 PLCZ1 ATG5 CDC14C FAM20A DHRS9 JADE1 EXT1 KCNQ3 DRGX WNT2 BTBD9 DNAJB1 TLE1 FAM13A DMRTA2 SMG7 SDC1 SON PDLIM2 ARL4A C7orf57 SPOCK1 CREB1 GPBP1 OSMR DPY19L4 GHSR CRTC1 SARS1 NBEAL1 CD55 SRD5A2 NCEH1 PACRGL TCIM REL RAPSN ANKHD1 AADAC HYCC1 DTNB EYA1 PLD1 TBL1XR1 HTR3D CCDC69 MSANTD4

Column: 41598_2022_14675_MOESM7_ESM.xls-PRAD-Unnamed_6
Caption: specificity and sensitivity, confirming the high level of tissue-specificity in accessibility profiles (Supplementary Data **2**)  Supplementary Information 7
Genes (127): OPALIN CBR1 CPNE4 PLCB1 RUNDC1 BAIAP2 RASEF SCLY COL26A1 SLC23A2 KLK2 SH3BP4 EYA2 KLK4 VWA3B GPR171 SLC7A9 DST RUFY4 CCDC192 NARS2 ENHO SLC30A4 PTTG2 NR4A1 TRPM8 TARP DNAL1 RBBP8NL ALPP TMPRSS2 SEC14L5 PRKD1 ZBTB25 PER2 CPAMD8 DNAJC5 BMPR1A CDC14B CCT6B CASZ1 ASS1 KLC2 ATXN3 TAOK3 MBOAT2 SLC39A9 LCP1 ANGPTL2 SOX13 NNMT CDK19 NSMF FOXA1 PDC GDAP1 IL17REL HPN COG7 CPA6 ZNF518B SV2C NAT10 EVA1C AGR2 CYB5R3 AGPAT3 ADAMTS16 ENPP4 AKAP1 GORASP2 CLTCL1 TTC29 ENTREP1 SLC19A1 TMC1 SYCP3 LRRK1 NFIL3 SLC9A9 FBXO30 PPP1CB CPED1 PDE9A SIM2 TBX3 CBR4 SIDT2 HDGFL1 CORO2A CDYL2 HPSE2 ABCC4 KLK3 RNF41 ST6GAL1 CYRIA FECH MAB21L2 TXNDC16 NCOA1 HPS1 ECE1 C6orf62 CPLANE2 SERPINB3 IL1R1 ZNF706 NR2E3 GALNT7 NKX3-1 MXD4 MCFD2 OTULIN ZBTB16 LPAR6 PAWR TMEM125 SLC2A12 KLHL20 AUH ANK3 SERINC5 UNC13B FGFR3 SIRAL2 HGFAC

Column: 41598_2022_14675_MOESM7_ESM.xls-STAD-Unnamed_6
Caption: specificity and sensitivity, confirming the high level of tissue-specificity in accessibility profiles (Supplementary Data **2**)  Supplementary Information 7
Genes (134): IFNAR1 OOEP FSAF1 CLDN20 HIP1R ANXA5 SEC24A LAMA2 CYB5A FBLIM1 SEC23IP SPOCK2 TCIM AXL C2CD5 SNX14 MTUS1 C6orf58 ACER2 ANKMY2 KCNMB2 NKX6-2 ARHGEF16 DAG1 BCAR1 PTPRN2 PYROXD1 IQCE LRRC43 NKX6-3 FBXL14 TMBIM1 MBLAC1 PRKCI CCND1 UNC5CL BEND3 KCNE1 NTN5 ME3 RHOBTB1 KNOP1 SOCS6 ITPR2 GABRA5 BPIFB1 CPNE4 NBEAL1 MTHFD2L BANF2 FSHB KRAS IGSF23 RAPH1 TACC2 KLHL25 PRSS23 BMPER DKK3 IFI6 USP3 MPG RALGPS1 ANXA10 PRICKLE4 LYPD6 DGKD KRT19 SLC35B4 TRIB1 MYC IMPA2 ADGRG7 PPARGC1A TFF1 RAB4A LRP5 KBTBD12 TP53BP2 WASHC5 POT1 ACTBL2 HID1 TRIB2 TFPI RFLNA CUX1 GATA6 ACOT13 KCNN4 MBOAT1 FRMD4A TLR5 CRYZL2P-SEC16B SMIM5 STK39 FAM221A CLDN18 RHPN2 BAIAP2L1 LRCH4 FAM50B TFF2 MSX2 GPX4 EPB41L1 PIP5K1B CRISPLD2 GSDME FUT4 NQO2 GULP1 EPHB4 MYO5C PDZD8 NEIL2 SLC39A14 SUSD6 PACS1 TMEM163 TMC7 CYSTM1 COBL CA13 STK31 CA4 MUC5B MYO16 SAE1 SLC9B2 YIF1B SGK1 C6 ZDHHC7
